Paper: PMC6158664
Gene lists read by software from the paper's tables and supplementary files (Rummagene). Names were converted to human gene symbols, whatever the organism studied; row order is not kept.

Column: ijmsv15p1304.nxml--Primer_name
Caption: in 786-0-scr and 786-0-shYB1 stable cells and set the threshold of differential expression at **2**  The down-regulated and up-regulated genes after YB1 knockdownGene nameIGF2IL8CXCL1C3CXCL2CSF2KYNU
Genes (6): NRXN3, ITGB8, GAPDH, CLDN4, YBX1, VCAN

Column: ijmsv15p1304.nxml--down-regulated_genes
Caption: in 786-0-scr and 786-0-shYB1 stable cells and set the threshold of differential expression at **2**  The down-regulated and up-regulated genes after YB1 knockdownGene nameIGF2IL8CXCL1C3CXCL2CSF2KYNU
Genes (9): SEMA6A, CXADR, ITGB8, HSPA1A, SHISA2, GMFB, STMN3, FXYD2, VAV3

Column: ijmsv15p1304.nxml--Unnamed_3
Caption: in 786-0-scr and 786-0-shYB1 stable cells and set the threshold of differential expression at **2**  The down-regulated and up-regulated genes after YB1 knockdownGene nameIGF2IL8CXCL1C3CXCL2CSF2KYNU
Genes (7): CXCL1, CXCL2, C3, CXCL8, IGF2, KYNU, CSF2
